Paper: PMC6361958
Source: Rummagene, which extracts columns of genes from supplementary tables. Genes are given as human symbols even where the study used another organism, and not in the table's order.

Column: 41398_2019_407_MOESM2_ESM.xlsx-Table_S2_EWAS_cord_18-Annotated_gene
Caption: Supplementary Tables
Genes (50): GAB4, TBC1D4, TRAPPC12, RP9, SLC25A1, LHX8, IQCK, STK33, PPP2R2C, CEMP1, GPC6, FLT1, ZNF423, MEFV, CTDSP2, TMEM145, LMX1A, KRT3, TBC1D16, SIM1, TRIB1, CENPF, LRP5, ABHD16A, GNG7, KLHL20, CYP26C1, MAP3K8, GPR55, TNFSF10, TCF7L1, AHRR, PIF1, CHST15, ZNF593, POU3F1, ZNF546, ANO10, CRIM1, MMP17, RBL2, NPTX2, CC2D2B, FOXP1, ETV6, SYNGR3, CCNF, ULK1, CXXC5, USP50

Column: 41398_2019_407_MOESM2_ESM.xlsx-Table_S3_EWAS_7_12-Annotated_gene
Caption: Supplementary Tables
Genes (41): HIVEP2, UBE3A, PSPH, TXNDC15, TMEM26, GLIS2, TMEM132D, FGF22, GP9, EEPD1, FAM169A, ZNF629, CDH5, KLHL29, KLF17, KNCN, NAXD, NRIP1, SLC24A2, KCND2, DCTN2, CTNND1, SUPT7L, MIS18A, SETD1A, HAS1, XXYLT1, SARM1, TFAP2A, ZKSCAN3, PARVA, EBF3, LRP5, PPP1R10, F2RL1, SELENOO, KLHL36, TGFBI, EIF5A2, ONECUT2, ZSCAN1

Column: 41398_2019_407_MOESM2_ESM.xlsx-Table_S4_EWAS_7_18-Annotated_gene
Caption: Supplementary Tables
Genes (43): CD5L, GPC5, ZNF649, MGP, KIAA1549L, PARP1, ADAMTS16, MUC2, OTOP3, MC2R, ILKAP, TMEM131, TNFRSF1B, SH3PXD2A, CCNY, HLX, KLHL30, CARD11, PLOD1, UBE2F, TNF, GTF2E2, KIDINS220, CENPT, ZNF362, CHRNA2, DNASE1L3, LSMEM2, DMWD, ZNF14, GPC6, ARL15, DUSP5, EPAS1, CUL5, TMEM248, DOCK1, FKBPL, DAB2IP, SLC9C2, KLF12, IL6, DAPK3

Column: 41398_2019_407_MOESM2_ESM.xlsx-Table_S5_EWAS_15-17_12-Annotated_gene
Caption: Supplementary Tables
Genes (39): NID1, STMN2, KLK4, HOXC9, GSTO2, C6orf15, ITPR2, PDE4C, ESYT3, SLC9D1, WRAP73, CIMAP1D, SNRPF, MAPK4, SMCO4, HEXD, KCNJ8, CLYBL, GSDMD, LCP1, ATXN7L1, FOXK1, DERA, CMTM2, EID2, NAA25, HOXD11, GPR142, F2RL1, KLHL6, OLFML2A, OAT, STMN3, RIPOR1, DVL3, VPS35L, AMBRA1, MCAM, FOXC2

Column: 41398_2019_407_MOESM2_ESM.xlsx-Table_S6_EWAS_15-17_18-Annotated_gene
Caption: Supplementary Tables
Genes (38): THBS4, ZBTB7A, MED13L, SOHLH2, TRIM15, HBA1, ANKRD11, SLC6A3, MEGF6, CCDC28B, BDNF, SREK1IP1, SCHIP1, PAX9, KNDC1, KCNA6, RNF17, CHST6, EBF1, RNF150, COLGALT1, TBC1D22A, FZD4, SHC2, RNF144B, HDAC4, HSPA12A, RND3, FADS2, TMEM120B, ZFP64, GBX2, FOXE3, NTN1, LGALS3BP, IQGAP1, UQCRB, RBM33

Column: 41398_2019_407_MOESM2_ESM.xlsx-Tables_S7a_b_Continuity-Unnamed_7
Caption: Supplementary Tables
Genes (9): OLFML2A, LRP5, TAFA5, BAIAP2, LFNG, MAD1L1, RNH1, FGFR3, F2RL1

Column: 41398_2019_407_MOESM2_ESM.xlsx-Table_S14_DNAm_and_continuity-Genes
Caption: Supplementary Tables
Genes (67): HLX, TAFA5, STMN2, USP50, ZNF14, ABHD12, ZNF155, CDH5, SLC8A1, RPH3AL, ADPGK, TNF, ONECUT2, NRG1, SPIRE2, KNCN, CD5L, PHOX2B, BAIAP2, RPTOR, DLG2, KCNH2, GP9, ADD2, RNH1, HIVEP2, KNDC1, GLIS2, ZKSCAN3, FOXK1, SIM1, LRRC27, TGFBI, KLF17, EIF5A2, CTNND1, ZFP64, XXYLT1, TMEM26, F2RL1, SUPT7L, ZSCAN1, PPP1R12B, TFAP2A, SELENOO, MYO5A, HOXD11, HAS1, CC2D2B, LSMEM2, LRP5, FBXO32, CCNY, FGF22, PSPH, CDH12, TBC1D16, FADS2, TXNDC15, DCTN2, EPAS1, UBE3A, EBF3, HPS4, IRF7, MSH4, NRIP1

Column: 41398_2019_407_MOESM2_ESM.xlsx-Table_S16_DMRs-genes
Caption: Supplementary Tables
Genes (36): ZNF718, NANOS1, ZNF629, GP9, ABHD1, ERBB2, IGFBP5, ASB4, PRDM16, POLR3A, PM20D1, EEPD1, ESRRG, DDX43, CCKBR, MDM2, GDF7, UBE2J2, KRT3, SPI1, ALOX12, ABAT, UBE3A, SH3BP4, FRA10AC1, GET1, FGR, KIF12, FBXO32, VWA5A, IL27, SPTBN2, MAFG, HIVEP3, FHIP2A, KBTBD11

Column: 41398_2019_Article_407.nxml--Annotated_gene
Caption: Di**f**  Age 15–17 methylation and age-18 psychotic experiences: top 20 probesFAM19A5KNDC1FADS2ZFP64SHC2C7orf40;SNORA9IQGAP1NTN1BDNFPOU6F2;POU6F2GBX2SCHIP1SOHLH2
Genes (7): BDNF, IQGAP1, NTN1, SHC2, SOHLH2, SCHIP1, GBX2

Column: 41398_2019_407_MOESM1_ESM.docx-0-Annotated_gene
Caption: 12. Further details regarding determination of PEs in this sample are provided in the **Supplementary Information**  Supplementary Methods & Results
Genes (40): FADS2, PPP1R12B, KCNH2, TBC1D16, RPH3AL, PSPH, TRAPPC12, LSMEM2, SUCO, HLX, CDH5, GOLGA8A, KNDC1, JMJD8, CC2D2B, STUB1, NRG1, NOP14, MSH4, SPIRE2, EPAS1, RPL6, SUPT7L, LHPP, TAFA5, PXDNL, FOXK1, SELENOO, SHC2, IQGAP1, ABHD12, CD5L, USP50, SIM1, RPTOR, FBXO32, STMN2, ZFP64, HOXD11, NTN1
